Paper: PMC2921004
Gene lists read by software from the paper's tables and supplementary files (Rummagene). Names were converted to human gene symbols, whatever the organism studied; row order is not kept.

Column: nihms-204742.nxml--Gene
Caption: (n=36). Detailed description of number of SNPs genotyped within individual genes is given in **table 1**  Completion rates for genes in the base excision repair pathwayADPRTAPEX1FEN1LIG1LIG3MBD4MPGMUTYHNTHL1OGG1PCNAPNKpPOLbPOLd1POLd2POLePOLiPOLlRCF5RFC1RFC2RFC3RFC4SMUG1TDGUNGXRCC1
Genes (19): APEX1, FEN1, LIG1, LIG3, MBD4, MPG, MUTYH, NTHL1, OGG1, PARP1, PCNA, RFC1, RFC2, RFC3, RFC4, SMUG1, TDG, UNG, XRCC1
